Paper: PMC13715411
Gene lists read by software from the paper's tables and supplementary files (Rummagene). Names were converted to human gene symbols, whatever the organism studied; row order is not kept.

Column: v1.xml-Table_3-Strategy_MTG
Genes (12): ACTB ATP5F1C CALM1 ENC1 HSPB3 MAFF NCALD NFIA NME7 NSUN6 STAT4 STMN2

Column: v1.xml-Table_4-Strategy_EC
Genes (12): ACTL6B C1QTNF4 CAMK1G GABRD MRPL41 PRXL2B PSMD8 RTL8C SDF4 SMYD5 YJEFN3 ZNRD2

Column: v1.xml-Table_5-Strategy_HIP
Genes (8): CD9 ELAVL3 FXR1 GPR155 RTN3 THRA TMEM106A YLPM1

Column: v1.xml-Table_6-Strategy_PC
Genes (11): CACNB2 CCSER2 CCT2 NDUFA7 PGF RPL15 SLC35E1 SNX31 TCAP TMEM106A ZNF705G

Column: mmc1.docx-8-Gene; mmc1.docx-9-Gene
Genes (6): ANKRD12 NME7 NVL SST STAT4 ZNRD2
